Paper: PMC7949704
Gene lists read by software from the paper's tables and supplementary files (Rummagene). Names were converted to human gene symbols, whatever the organism studied; row order is not kept.

Column: v1.xml-Table_1-Acronym
Genes (12): ACAD8, ACADVL, GCDH, ACAD10, D2HGDH, ACADSB, SARDH, DMGDH, ACAD9, ACADS, ACAD11, IVD

Column: v1.xml-Table_1-Gene_name
Genes (14): ACADS, IVD, ACADVL, ACADM, GCDH, DMGDH, ACADL, ACAD10, ACAD11, ACAD8, ACAD9, SARDH, ACADSB, D2HGDH
